Paper: PMC9762338
Source: Rummagene, which extracts columns of genes from supplementary tables. Genes are given as human symbols even where the study used another organism, and not in the table's order.

Column: cd-21-0030_supplementarytables_s7-s16_suppst7-st16.xlsx-S10-Gene_Symbol
Caption: Supplementary Table S7-S16  Click here for additional data file
Genes (936): BTLA, TAFA5, NCOA3, XRCC6, TSEN54, COL16A1, PRKCA, PNPLA7, CD70, IL22, SOD2, RFX5, SLAMF7, TSLP, CCR7, VTCN1, HAVCR2, IL18, TIGIT, WNT16, CLEC2B, WNT6, GCH1, TSPAN32, SLURP1, IRF2, LPAR2, TSC22D1, CASP1, DZIP3, TNFRSF4, AIF1, IL1RN, IL7, HLA-DRA, OAS3, CSF3, SAMD9L, HERC6, APOBEC3H, CCR1, STAT4, IFNL1, IL1A, ARL4A, SNX10, LTB, MAL, LPAR6, MSTN, PIM1, CCL4, GMFG, PXN, SCML4, CCL17, CXCL9, MX1, IL23A, IL12RB2, ADA2, CCL25, ZFP82, FGL2, LY6E, C1orf21, RTKN2, WWP1, CST7, BEX3, LAP3, TRAFD1, PNP, LAT, HLA-DQB1, GZMM, PRF1, RIGI, ADA, CD3G, CD8B, SERPING1, HMGB1, IL10RA, PSMB10, CD8A, GDF9, CXCL3, SAMD3, IL17C, IL6, CD96, TIMP1, MYO7A, MYBL1, CFH, GFOD1, RBMS1, PDCD1, XAF1, WNT2B, GDF7, GPR183, CD3E, ISOC1, SNAP47, APOE, OASL, BATF2, SH2D1A, SERP2, CA2, APOC1, FPR1, PON3, GALNT2, PLAAT4, GTPBP8, PSMA2, TESPA1, CXCL6, PIF1, IFNG, BMP15, HLA-DOA, CCL15, SEM1, GBP1, HLA-DQB2, TBC1D10C, LIF, SH2D2A, THPO, DCANP1, CMTM5, THNSL2, IL12B, IFNK, ARHGAP15, VNN2, EIF2AK2, RNF144A, NBL1, IL13, ETV1, TGFB1, STAT3, GRN, NDP, TAP1, WNT5B, INHBC, UBE2L6, SELPLG, DOCK9, PIK3R1, CFB, REC8, INHBE, SLC35D2, JAK3, TXK, PFKP, TAP2, HLA-E, NLRC5, EPO, TCF7, LAMP3, CYRIA, WNT9B, MEN1, BMP3, CD2, TNFSF11, TNFSF18, GIPC1, TRB, IL15RA, PXDN, CCL18, GALT, AAK1, IL15, GPR171, SRGAP3, MPP7, FXYD2, ATP1A1, AKAP5, LEPROTL1, TNFAIP3, SIRPG, CXCL12, CMTM1, IFNA21, CX3CL1, PRKCI, HLA-A, PIM2, IRF4, SRP9, DPP4, CXCL14, IRF8, HLA-DPA1, CAMK4, SLC6A15, TMC6, BST2, ADAMDEC1, HOXB2, CCRL2, CCL27, IL32, WNT8B, KRT81, SASH3, RAB33A, SRI, IL9, VSTM1, PIK3CD, S100A10, LEFTY2, IL17A, SYNE2, PARP12, FAS, ATP8B4, ID2, CDC25B, LILRA4, SF3A1, NAP1L5, IFNL4, PML, NFKBIA, FCRL3, MVP, GPSM3, DNASE1L3, UBASH3A, SEPSECS, ST8SIA4, DDX60, PSMA3, CXCL1, FYN, CLIC3, UBE2F, C16orf54, KLRD1, DNAJC17, PDCD1LG2, WNT7A, BIRC3, OAS1, NCALD, ZNFX1, NR5A2, SAMHD1, CDC14A, IL16, TNFSF12, CCL14, PTPN7, OAS2, HLA-B, GDF3, S1PR4, CYTIP, CCL3, ETV7, IL17B, OSM, KLRC3, FOXP3, FCGR1A, GPR15LG, GPAT2, DPF3, TSPAN14, CCL22, TNIP3, SLAMF6, HELZ2, IL17F, HASPIN, IL11, WNT2, WNT7B, CD38, BMP7, TNFSF8, WNT11, CPNE2, B2M, KITLG, BMP1, CD47, GZMH, PIK3AP1, TNFSF14, DGCR6, LPXN, MAST4, PAG1, CTLA4, IFNA7, TIAM1, IFNE, BAG3, IFI6, TNFAIP6, IFNA17, P2RX5, CXCL16, NPTXR, STAP1, EOMES, LYZ, KRT86, CLCF1, THEMIS, IL17D, TTN, CD74, LYST, KLRB1, CCL7, ST3GAL5, SLC39A8, SP140, TRERF1, IFI44, CXCR6, GPR174, CDKN1A, TNFSF15, CASP8, IL6R, SLC2A8, SEMA4D, IL36RN, PVR, CXCL11, IGSF6, KATNAL1, LAX1, P2RY14, IFIT5, USP18, IFNA13, PCYT2, NOL4L, ROBO1, RNF31, WIPF3, CD52, SPAG6, ARID3A, NCKAP1L, IFNA14, SOCS3, GALC, PDLIM4, FGF2, ACAP1, PLA2G7, TRAF3, TIFAB, HMOX1, CMPK2, EDN1, TNIK, WARS1, SPPL2A, INPP4B, TNFSF13, LIMK1, SOCS1, WNT8A, INHBA, SPOCK2, APBA2, VAV1, HVCN1, GIMAP5, GOLIM4, IL38, PRKCQ, NPDC1, BMP2, PSMB2, SLC25A28, PTPRC, GNB4, FUT8, IL20, SRSF2, PIK3IP1, DUSP16, ASPH, ICAM1, CXCL2, ZC3HAV1, GIMAP2, AUTS2, PSMB8, ISG20, LRRN3, LRRC28, BPGM, CD276, IFI27, NELL2, GFI1, CSRP3, MSMP, DBN1, PSTPIP1, CORO1A, XCL1, C5, BIN2, MYD88, GDF6, PARP14, CMTM3, CERS6, IDO1, GDF10, CD86, CXCL8, GDF1, IL36A, EPS15, CCL4L2, HLA-F, MAP7D1, CASP7, HIF3A, TIMD4, CRIM1, IFI35, SNPH, IFNA4, CTSW, KLRC1, BAK1, LONP1, LIMA1, NKG7, CXCL13, ITGA1, CISH, CMTM8, OLAH, IL33, OGFR, LCK, TNFSF4, CEBPD, IL40, CCDC141, SOBP, ADIPOQ, SPRY2, TXNIP, KIR2DL4, PMAIP1, EVI2B, HLA-C, BCAS4, RUNX2, HLA-G, CLEC4A, DAPK2, INPP4A, HIF1A, LTBP4, STAT2, NAMPT, IRF9, IFITM2, IL10, PRSS23, TMTC2, CD27, CCL5, PLSCR1, ADORA2A, DTHD1, ITM2A, TIRAP, CEACAM1, CCL28, RSAD2, WNT9A, NUP93, MRTFA, PTGS2, CCL20, CMTR1, RASGRP1, TRAT1, IFITM1, ICOS, EBI3, GNGT2, IL1B, CCL13, PPBP, PCSK5, TFEC, SDCBP, PPP3CA, RIPK1, FAM3C, RAB27A, PTPRCAP, STAT1, FAM3D, TRIM26, ITGA2, RAPGEF6, DIXDC1, SPEG, IFIH1, HLA-DRB1, WNT4, RASA1, CCL3L3, IFNAR2, IL24, ARID5B, PECAM1, AFAP1L2, BMP6, MAPKAPK5, GBP4, MCTP2, NOD2, PLOD2, CEP41, DDAH2, FCGBP, SIT1, IFNA10, SELL, SELP, XCL2, LEF1, FYB1, PON2, GPD2, WNT3A, VAMP5, CD69, CTSC, ITK, CD40, BMP4, LTA, NCOR2, IL7R, LINS1, ARL4C, CMTM7, CHN2, SLC2A6, TNFRSF14, ZBTB16, ADRB2, NFKB1, TGFB2, GABARAPL1, DHX58, ABHD6, DNAL4, ACTN1, CMKLR1, PIP5K1B, SPNS1, SCPEP1, RASD1, FAM3B, PRAME, ITM2C, GIMAP4, PTPN1, TDRD7, SLFN5, PTMS, ZNF831, CCL26, VAT1, S100B, CD274, DUSP2, IFIT2, NRG1, RGS10, SATB1, BUB1B, IL18R1, IL21, BMP10, CD63, CD28, IL27, CD200R1, GBP6, CD80, CSF1, PLAAT3, FHIT, SEMA4A, BMP8B, BMP8A, MLLT11, SAMD9, CCL16, PLXDC1, CCL19, IL36G, TNFAIP2, IL31, RIPK2, NSG1, TAPBP, FLT3LG, CKLF, LGALS13, HADH, GTF3C1, ADAM28, INHBB, WNT3, TMT1B, COA5, PTPN6, WNT5A, GATA3, CCL4L1, TNF, ABI3, IFIT1, SEMA7A, KLRG1, TRA, CMC1, IFI44L, INHA, ZFP36L2, PF4V1, INPP5D, PRR5L, DNAJB1, CD160, NMI, PARP1, LRIG1, CCL21, LDHA, HADHB, PF4, LASP1NB, FASLG, HLA-DMB, MSC, TOB1, GZMK, IFNL3, CD48, IL36B, PLPP1, WNT10B, IL4, RNF213, C1QTNF4, HLA-DRB5, IL19, CCR2, GREM2, SKP1, ICOSLG, SPP1, EFNA1, IFITM3, HEG1, SLA, SHFL, RBCK1, CTF1, KLRC4, LYSMD2, TOGARAM2, GPR18, TRIM14, MAN1C1, CCNA1, TOR1B, CASP4, CCL8, PYHIN1, TACC3, GDF5, CXCL10, LY9, RBBP4, CD247, CASP3, CD3D, PTPN2, VCAM1, CCL23, IFNA2, MX2, IL12A, IL6ST, PNPT1, GZMA, ISG15, TRIM22, SYT1, POGLUT2, CCND2, ITGA6, MT2A, TIMP3, UBD, TRIM25, IER3, VIPR1, IL4R, LEFTY1, BCL11B, HERC5, RHOC, ITPKB, BAG1, JAML, CHST12, YME1L1, UPP1, IRF1, PDE4B, FABP5, IFNB1, CCL3L1, MCL1, IFNA16, S100A8, EIF4E3, GPI, TNFRSF11B, TNFRSF25, CMTM2, ENTPD1, CD5, MLLT3, CER1, PTGER2, PELI1, IFNA5, PHLDA1, NODAL, HSD17B1, CCL11, ZAP70, ADGRG1, RAC2, CNTF, APOL6, TPCN2, CD244, OPTN, WNT10A, NEBL, IL2RB, FOSL1, RORA, BMP5, CCR5, CCL2, SLAMF1, SLA2, AIMP1, NBPF14, WNT1, CCL1, MAP4K1, SIRPA, ATP6V0B, JAK2, TNFSF13B, MTHFD2, ACVR2B, TNFRSF9, GLRX, AQP3, ELK4, GALNT1, GDF15, LPIN2, IL5, ADAR, GBP2, LYAR, NR4A2, LDHB, RAB8A, PLA2G2D, IL26, NOD1, IRF5, ITGB2, MATN2, TAS2R5, CD6, RGS13, HCLS1, VEGFA, HLA-DPB1, CIITA, EPSTI1, VEGFC, ACP5, RAB43, SCG2, TGFB3, IFNA8, TBX21, FBF1, SKAP1, FBLN5, CHAF1B, PLA2G4A, C1S, SSPN, BANK1, LMO4, CDR2, IFIT3, SORL1, PDE9A, BBC3, CSF2, MIF, EEIG1, CD9, SECTM1, CYCS, LGALS3BP, ARHGAP25, SAMSN1, TEAD4, PSMB9, TNFSF9, CXCR3, IL3, CSF2RB, IFNW1, LGALS9, JAKMIP1, IRF7, SRGN, TOX, IFNA6, CTSS, ITGB7, SMIM43, CD40LG, CRLF1, GDF11, HLA-DMA, HSPA1L, MAP3K10, LAPTM5, CD53, BTG1, LCP2, PSME1, PDE4D, BARX2, ADGRG5, LAG3, IFNA1, IFNL2, IL25, PKM, RTP4, IL37, SP110, IL2, ATP1A3, SLCO3A1, HLA-DQA2, KIAA1671, EIF2B1, AREG, THBS1, KLRC2, GREM1, SCGB3A1, CCL24, GDF2, TRIM21, CXCL5, GZMB, GNLY, PRKCB, AKTIP, HLA-DOB, VAMP8, IFI30, PSME2, PLAC8, C1R, ANXA1, LATS2, TNFSF10, ZBP1, BTN3A2, CD7, CRTAM, KLRK1, RETREG1, IL2RG, MTSS1, LPAR5, HLA-DQA1, IL34, IL18BP
